Gene lists read by software from the paper's tables and supplementary files (Rummagene). Names were converted to human gene symbols, whatever the organism studied; row order is not kept.

Genes (5): CD80, CD274, PDCD1LG2, CD40, CD86
Column: fimmu-09-02882.nxml--Marker
Caption: (CD11b+ and F4/80+) or the expression of co-stimulatory molecules (MHCII, CD80, CD86, CD40, PD-L1, PD-L**2**)  Mouse naïve phenotypeTotal countCD11b/F4.80MHCIICD80CD86CD40PDL1PDL2

Paper: PMC6291737
